Paper: PMC11734151
Source: Rummagene, which extracts columns of genes from supplementary tables. Genes are given as human symbols even where the study used another organism, and not in the table's order.

Column: mmc1.docx-0-SF
Genes (17): PTBP1, SART1, RBM25, LUC7L3, ALYREF, SNRPN, SF3A2, RAVER1, NSRP1, QKI, KHSRP, RBM10, RALY, CACTIN, U2AF2, GPATCH3, INTS1
